Paper: PMC9801656
Source: Rummagene, which extracts columns of genes from supplementary tables. Genes are given as human symbols even where the study used another organism, and not in the table's order.

Column: 13073_2022_1150_MOESM1_ESM.xlsx-S1_-_Basic_Isolate_Metadata-Facility
Caption: the pairwise allelic differences between all 2075 E. coli isolates. Using a threshold of ≤**1**  Additional file 1: Table S1. Basic Isolate Metadata
Genes (11): F11, F8, F5, F7, F9, MAMLD1, ATP5PF, F10, F12, F3, F2
